Paper: PMC8053129
Source: Rummagene, which extracts columns of genes from supplementary tables. Genes are given as human symbols even where the study used another organism, and not in the table's order.

Column: gkab124.nxml--Intersection
Caption: of the high-m6A-capacity mRNAs derived by our model were related to m6A functions (Table **1**)  The set of the mRNAs with high-m6A-capacities derived by MASS (which was trained on multiple-species data) had more support from the literature than that derived by MASS-Single (which was trained on single-species data)GeneACTC1TRIM10HBG1MIR181A2
Genes (17): DHRS4L2, HLA-B, TUBB2A, RAB37, ALDH16A1, HLA-F, TRIM26, ACTG2, HLA-C, ACTA1, PPAN-P2RY11, DDX39A, ACTC1, HLA-A, HLA-G, RAB26, HLA-E

Column: gkab124.nxml--Unnamed_3
Genes (10): CSNK1D, CSHL1, CSH2, NME1-NME2, GH2, TUBA8, NME2, CSH1, CCL3L3, TUBA1A
